Source: Rummagene, which extracts columns of genes from supplementary tables. Genes are given as human symbols even where the study used another organism, and not in the table's order.

Genes (8): CD274 CDK7 CHEK1 CTLA4 DLL3 EZH2 KDM1A WEE1
Column: fonc-10-00741.nxml--Targets
Caption: 11. The novel therapeutic targets, corresponding drugs and the predictive biomarkers were summarized in **Table 1**  Novel treatment targets and the corresponding drugs, predictive biomarkers in SCLCPARPCHK1ATM/ATRWEE1AURKA/BPD-1PD-L1CTLA-4DLL3FGFREZH2LSD1CDK7RNA polymerase II

Paper: PMC7251180
